Gene lists read by software from the paper's tables and supplementary files (Rummagene). Names were converted to human gene symbols, whatever the organism studied; row order is not kept.

Genes (38): CPA2, GAST, CPTP, CHAD, HDAC9, BCAN, ALPP, CDH2, GZMA, CXCL17, ADGRG1, CRELD1, ERC2, CST5, CTHRC1, CD80, CELSR2, AREG, CCL21, CA14, CEACAM5, CDCP1, FASLG, GP2, EGFR, ART3, FGFBP1, BAIAP2, ACE2, C7, ADGRG2, CRH, GDF15, DSG4, CD302, AGER, DDC, HAVCR1
Column: pnas.2414086122.sapp.pdf-5-Unnamed_0

Genes (43): MEPE, PTN, LPA, TNFRSF13B, MMP12, IGSF3, KIAA0319, PIGR, IGFBP7, SEZ6L, SCGB1A1, LTBP2, INHBB, KLK3, SIT1, TACSTD2, PON3, TIMD4, TNFRSF6B, SCG2, PRG3, TYRP1, IL18R1, UMOD, NEFL, MXRA8, KITLG, TNFRSF10B, TNR, PLAUR, IL7R, NOS2, KLK4, ICOSLG, NPPB, MET, SHBG, ITGA2, RBFOX3, NELL2, ODAM, PRDX6, LMNB2
Column: pnas.2414086122.sapp.pdf-6-HGF

Genes (69): PAEP, SPON2, APOF, THBS2, CA14, KLK4, CXCL13, ENPP6, RNASE6, EDA2R, OSM, TNFRSF10A, TIMP1, ANGPT2, MXRA8, HAVCR1, BCAN, EGFR, FSHB, CSF1, FSTL3, CLEC3B, TREM2, VSIG4, TNFRSF1B, KLK3, PGF, MSR1, ADAMTSL2, TNFRSF10B, GDF15, DNER, IFI30, PLAUR, KITLG, IL1RN, COL6A3, CDCP1, MZB1, TNFRSF1A, CD80, NOS3, PLA2G15, MET, ADGRG1, CHRDL2, IL2RA, LILRB4, PON3, HGF, SHISA5, CLEC6A, PIGR, IL6, MMP7, TSPAN1, WFDC2, IGFBP4, ITGAV, FGFBP1, DPP4, HAVCR2, ITGA11, CHI3L1, AREG, MMP12, PRAP1, TGFA, NPC2
Column: pnas.2414086122.sapp.pdf-8-Assay_Target

Genes (70): TNFRSF1A, PRAP1, MSR1, CHRDL2, IL2RA, MET, NOS3, CSF1, CDCP1, HGF, EDA2R, CA14, SPON2, DPP4, HAVCR1, COL6A3, WFDC2, CD80, TGFA, KLK4, FSHB, ENPP6, ITGAV, PLAUR, AREG, CLEC6A, TSPAN1, TIMP1, EGFR, ITGA11, CLEC3B, MMP7, ADGRG1, VSIG4, KITLG, TNFRSF10B, LILRB4, PGF, PON3, MMP12, TREM2, APOF, TNFRSF10A, KLK3, IFI30, DNER, NPC2, SHISA5, MXRA8, IL6, PIGR, IGFBP4, OSM, THBS2, CHI3L1, NPPB, BCAN, CXCL13, HAVCR2, ADAMTSL2, PLA2G15, PAEP, ANGPT2, RNASE6, GDF15, FSTL3, IL1RN, FGFBP1, MZB1, TNFRSF1B
Column: pnas.2414086122.sapp.pdf-8-Gene_symbol

Genes (70): INHBB, ADM, LGALS9, OMG, C1orf56, PILRA, IGFBPL1, CCL3, CST7, RNASET2, CEACAM8, MMP8, CHAD, CD34, CD300LF, ASGR1, CCL21, FSTL1, CD27, PI3, LAIR1, TFF3, CD83, RLN2, RETN, NPPB, RELT, ITGBL1, OSCAR, IGFBP7, GUSB, ICAM1, RNASE1, EFNA4, PGLYRP1, B2M, FABP3, PRSS8, SLAMF8, CKAP4, SPINT1, TNFRSF6B, CRLF1, SIGLEC1, PROK1, RBFOX3, RSPO1, SIGLEC10, CLEC4D, LCN2, CHCHD10, BAIAP2, STC2, TNFRSF13B, GSN, ACE2, CD300C, ADAM12, B4GAT1, CD300E, IL10RB, ADA2, MMP9, ADGRG2, ANGPTL4, LAMP3, CD74, CD274, APOM, NTRK3
Column: pnas.2414086122.sapp.pdf-9-OCLN; pnas.2414086122.sapp.pdf-9-OCLN_1

Genes (70): EPHA2, F11, YAP1, LBP, FURIN, NTRK2, CEACAM5, HIP1R, PON1, CTSZ, HNMT, OLR1, CA6, SIGLEC5, IGSF3, VCAM1, EFEMP1, C1QA, DPP6, PDZK1, GAST, PTPRZ1, CNTN5, TGFB1, DSC2, GFRA1, NT5C1A, MCAM, FABP1, MRC1, KRT18, MPO, ACAN, IL18R1, COL4A1, MFAP5, TNFRSF8, ZBTB17, SERPINB8, TNR, CD163, CGA, NPL, CCN5, IL18, FCAMR, BMPER, TNFRSF9, ELOA, ADAMTS8, FGF21, TNFRSF14, IL1RAP, MDK, CD4, CRH, RNASE4, SELENOP, SNRPB2, RNF149, IL17C, ERBB3, POLR2F, FCRLB, IGSF9, CALCA, GM2A, AGRN, CSTB, CXCL9
Column: pnas.2414086122.sapp.pdf-11-RBP5; pnas.2414086122.sapp.pdf-11-RBP5_1

Genes (70): TFF1, CREG1, SULT2A1, PLA2G2A, CCL14, PLTP, B4GALT1, LILRB2, WFIKKN2, LTBP3, SMNDC1, VSIG2, IL7R, DLL1, LGALS3BP, CXCL17, MOG, TNFSF12, CCL23, VEGFA, CD79B, KIT, TNFRSF12A, FOLR2, TXNDC15, ACVRL1, CXCL10, GDNF, FCRL5, IL4R, CDHR2, LGMN, DTNB, CCL16, CDON, COLEC12, CXCL11, VNN2, HPGDS, PTN, CCL15, CLEC5A, IMMT, SDC1, LPL, GPR37, ODAM, OMD, INHBC, SLAMF7, RRM2, TCOF1, NHLRC3, EDN1, CTSO, RTN4R, EFNA1, ADAM9, SIGLEC8, CSF3R, ENPP5, CTSL, CTSS, PROC, CCN4, RARRES2, F9, QSOX1, GRN, SOD3
Column: pnas.2414086122.sapp.pdf-12-CTHRC1; pnas.2414086122.sapp.pdf-12-CTHRC1_1

Genes (70): C1RL, FAM20A, FCN1, CCL18, CEACAM16, DPY30, PAG1, CD5, GCHFR, ST6GAL1, CAPG, SELE, SEMA7A, SPINK1, ARSA, WARS1, GALNT10, GP2, NXPH3, SEPTIN8, CRHBP, IL12B, LTBP2, LRRC25, PTX3, IL5RA, HLA-E, SMOC1, TNFSF13, LGALS4, FAP, AGER, PSPN, BST2, EPHB4, SERPINA11, TFPI2, MTUS1, ADGRE1, CLEC4A, SLAMF1, ACTA2, IDUA, SIT1, MMP10, LRG1, GPKOW, GAS6, GBP1, CD72, PRG2, PTGDS, RBP7, GCNT1, CD28, SPOCK1, IL15, TNFSF14, LPCAT2, GFRAL, CCL22, CD200, MILR1, TNFRSF10C, NPTXR, PVR, C1QTNF1, ANGPTL2, SERPINF2, CD5L
Column: pnas.2414086122.sapp.pdf-13-NCAM1; pnas.2414086122.sapp.pdf-13-NCAM1_1

Genes (70): SIL1, ERMAP, CHL1, MATN3, ITGA5, APOD, GGH, NFASC, THBS4, FLRT2, IL12RB1, APEX1, NADK, SERPINE1, DDC, ITGB1, SPON1, COL3A1, NCF2, ICOSLG, IGDCC4, GIPC2, AZU1, DDR1, SPINT2, MATN2, SORCS2, GPC5, KRT8, CSF1R, PTS, FTCD, NUCB2, NPDC1, HSPB6, LIF, SERPINF1, DDAH1, VASN, SFRP1, PTPRR, ART3, CD59, IL31RA, CFC1, SEMA3F, CPM, S100A12, KRT19, REG3A, SERPINA4, ALDH3A1, LMOD1, BCHE, SERPINA6, FMNL1, SRP14, RSPO3, CA12, LY9, ATRAID, CCL19, BMP6, ENPP7, CD58, ADGRF5, RIDA, NECTIN4, CHIT1, SDK2
Column: pnas.2414086122.sapp.pdf-15-CRIP2; pnas.2414086122.sapp.pdf-15-CRIP2_1

Genes (71): VWF, ZBP1, ADAMTS15, TNFSF10, NBN, CLEC11A, PTPRF, TMSB10, SRPX, LRIG1, GRPEL1, ASAH1, CD38, ANGPTL1, KLK11, PIK3IP1, RNASE3, DSG4, RAB44, AKAP12, FAS, BCL2L15, CHCHD6, CST5, GFRA3, COCH, LBR, FABP4, IL10, KLB, CXCL16, SIGLEC7, VWC2L, ARSB, SORBS1, CCL4, PTK7, CD276, IGF2R, SCPEP1, RALY, CFD, CES1, CBLN4, KIAA0319, PEPD, RCC1, FGFR2, HPSE, TIGAR, CPXM2, VGF, NELL1, CFH, C19orf12, PARP1, IGFBP3, OLFM4, SEPTIN3, PLXDC1, ACY1, CANT1, GPRC5C, FOLR1, TGFBR2, SSC5D, COL1A1, LEPR, CCN3, ADAMTS4, NOS1
Column: pnas.2414086122.sapp.pdf-16-CHRDL1; pnas.2414086122.sapp.pdf-16-CHRDL1_1

Genes (71): GSTA1, CBS, RPL14, PQBP1, ADAMTS16, PCDH17, APOA4, MMP3, CLSTN3, EIF4EBP1, TOR1AIP1, LMNB1, SCLY, C3, GPD1, RCOR1, NPTX2, RBP1, TIGIT, BNIP3L, VWC2, WFDC1, JUN, PRDX6, IGSF21, MARCO, NPHS1, INSL4, PADI2, UXS1, FGA, SCARF1, ADAMTS1, CRTAM, LRP11, MBL2, SEZ6L2, CTSH, MYBPC1, DSG2, SGSH, ACRV1, FAM3C, SIGLEC6, CLSTN2, REG1A, FBLN2, PTP4A3, ICAM4, SERPINA12, MDGA1, C1QTNF5, TIMP3, TIMP2, PTPRK, SLIT2, ENAH, ALDH1A1, FKBP4, CXCL8, TFRC, ECHS1, AFP, CEACAM21, DUT, CNTN4, PSIP1, PRSS2, CFB, SERPINA5, IFNG
Column: pnas.2414086122.sapp.pdf-18-BTN2A1; pnas.2414086122.sapp.pdf-18-BTN2A1_1

Genes (71): CST1, STAB2, S100P, NCR1, APOL1, MAMDC2, NCAM2, COL5A1, CASP1, BLNK, MYOC, VNN1, CLUL1, CSF2RA, CD248, ITIH3, ANG, GNPDA2, TIE1, LILRA3, LAMA4, SPARCL1, ANXA2, IL15RA, VAT1, MELTF, GIMAP8, GPR158, AMY2B, FEN1, LEO1, ADH4, KHK, ATRN, RLN1, TCTN3, COQ7, ROBO2, MME, LILRA6, MSMB, MANSC1, MFAP4, WFDC12, KIF1C, PTGR1, MEP1A, FETUB, EZR, CPXM1, TGOLN2, FABP5, BTD, F2, SNCG, CTSC, SERPING1, SEZ6, C1QTNF6, CD70, AMIGO2, KDR, CEBPB, SKAP1, CRNN, KLK7, PTPRC, CR1, EPCAM, ENPP2, LILRA2
Column: pnas.2414086122.sapp.pdf-19-VTCN1; pnas.2414086122.sapp.pdf-19-VTCN1_1

Genes (71): APP, ANXA5, NPTN, ACP1, MAPK13, GDF2, CD40, CFHR5, LECT2, ADGRD1, CYB5R2, SH2D1A, KLRK1, NFYA, F13B, CSRP3, SFTPA1, PROS1, DHPS, IDI2, S100A14, CRISP2, SBSN, MYL11, UBE2L6, CFP, TACSTD2, ENTPD6, SEMA3G, L1CAM, TOP2B, IL17A, PODXL, GPR15LG, NT5C3A, LDLR, TOMM20, EFHD1, TYMP, NAGPA, COX5B, AKR1C4, TEX101, SPINK4, CPB2, PDGFA, FCER2, TNXB, ECM1, CLEC1A, TK1, TP53I3, CPA2, CLEC14A, TCN1, IDS, CLU, TAFA5, HEPH, LACRT, ANXA1, GBA1, IL10RA, NDUFS6, NUDT2, MTDH, ASPN, LONP1, PDGFB, DNM3, NOTCH2
Column: pnas.2414086122.sapp.pdf-21-LAMB1; pnas.2414086122.sapp.pdf-21-LAMB1_1

Genes (71): GHRL, KIR2DL2, PPBP, RNASE10, GAL, PENK, F11R, RTBDN, PDCD1LG2, DNMBP, FDX2, CD46, PF4, SLC39A5, LIFR, LCP1, MIA, PMS1, CD63, CEMIP2, CLEC12A, MUC16, CNTN3, STX4, DIPK2B, MFGE8, NUDT16, MECR, PRUNE2, GCG, GPA33, PADI4, CPE, ST3GAL1, TDP1, CCDC50, SYT1, MSTN, SIRPA, INPP5D, AGR2, GALNT7, EGFLAM, SCRIB, ADH1B, COMP, HGFAC, TALDO1, ERN1, RBP2, AFM, CDNF, ECHDC3, HYAL1, HSD17B14, TXNDC5, KLK10, LHB, IL1B, VIT, AMN, PTPRS, ACHE, CDH1, PHLDB1, TINAGL1, ICAM5, MRPL58, PKD2, BCL2L11, LTA4H
Column: pnas.2414086122.sapp.pdf-22-ICAM2; pnas.2414086122.sapp.pdf-22-ICAM2_1

Genes (71): NINJ1, GFER, CHLSN, MYL4, NT5E, ROBO1, PPL, CLEC4G, KIR2DL3, PPP1R14D, SUMF2, CD101, B3GAT3, SCRG1, PLIN3, CXADR, TRIAP1, MB, COL28A1, EDDM3B, GAS2, DGCR6, CAPS, DKK1, PTGES2, BAG4, RIGI, SCGB3A1, SORD, ISM1, CD1C, SPARC, CCN1, PHOSPHO1, ISLR2, IL17RB, SCG3, KLK12, ENTR1, PLA2G1B, ANGPTL7, EPHB6, CDH15, FNTA, VSTM2L, DTX3, RECK, PEAR1, INSR, NID2, PRSS27, LAIR2, IL36G, SERPIND1, CTSB, CD33, HS3ST3B1, DYNLT1, SSNA1, CYTL1, RBKS, CEACAM3, BMP10, AOC3, OSMR, TAX1BP1, NTF4, CD22, DUSP29, TNFRSF21, HLA-DRA
Column: pnas.2414086122.sapp.pdf-23-FLT4; pnas.2414086122.sapp.pdf-23-FLT4_1

Genes (71): PSME2, AGRP, GLRX, SCG2, SELP, FGFBP2, AMBP, TFPI, SERPINA9, ARID4B, STX8, DNAJB14, PRDX3, LRRC38, SLC4A1, IL24, GC, CAMKK1, PLAU, LRIG3, CDA, ECI2, GABARAP, CTSV, LUZP2, GADD45GIP1, MCFD2, NEDD9, LRP1, PODXL2, REXO2, HS6ST1, LAG3, NRTN, MYL3, C1S, PROCR, ADAMTS13, ARTN, F10, SCAMP3, TNFAIP2, ADGRE5, PSMG3, C1R, SERPINE2, REG4, BOC, HIF1A, FGFR4, MEGF9, BOLA1, SMTN, DBI, HMOX2, LIPF, NACC1, CXCL14, EEF1D, ITGA6, GLYR1, NUDT5, ADAM15, PDGFC, SDC4, XRCC4, SELPLG, PDCD5, LPO, MANSC4, CCL26
Column: pnas.2414086122.sapp.pdf-24-CD177; pnas.2414086122.sapp.pdf-24-CD177_1

Genes (70): PHYKPL, HSDL2, ABO, CGREF1, EDF1, GIMAP7, ITGAX, FLT1, CCS, SUSD5, DCTN2, GBP2, EREG, MERTK, PDGFRA, MYCBP2, AIF1L, GMPR, HSPA2, ING1, CA9, VEGFC, CD2, RPS10, NOTCH1, S100G, NPY, CD160, CD40LG, ZCCHC8, TLR2, SCGN, CEACAM1, JAM3, EIF4G1, EDEM2, SEMA4C, TGFBR1, SAT2, ARL2BP, UNC5D, IFNW1, HEPACAM2, AHNAK, TPK1, RAD51, PDIA3, IFNAR1, SLITRK6, CCN2, MYDGF, SLC27A4, EDIL3, SERPINI1, ESYT2, PTPRB, POMC, DIPK1C, PGD, VSIR, HS6ST2, GGT5, APOBR, CDK1, TSPAN8, FGF5, GAD1, NRP2, NMI, LYAR
Column: pnas.2414086122.sapp.pdf-25-SLMAP; pnas.2414086122.sapp.pdf-25-SLMAP_1

Genes (71): AGXT, STX6, PRKRA, NFU1, CASP10, ELAVL4, CDH5, IL13RA1, CLEC1B, ITGB2, STAT2, MAP2, NPTX1, CEP20, PNLIPRP1, CLPP, NIT2, CCL13, TREH, BCL2, BAX, FABP9, LXN, PRDX1, MLN, CYB5A, DAG1, VSNL1, PER3, PTH1R, ARHGAP1, PRSS53, FKBP1B, CTSE, GIGYF2, ANPEP, CD8A, BATF, ACP5, PCDH12, DCBLD2, GFRA2, GALNT3, DSG3, OXCT1, RGMB, BHMT2, ATOX1, C8B, KLK14, ANGPT1, DCXR, AGT, DCC, ZNF830, PTPN1, NTF3, C6orf58, CCNE1, TLR1, SPINK8, B3GNT7, SOD2, CSF2RB, C2, FKBP5, C1QBP, FCRL2, ABL1, SPP1, PCSK9
Column: pnas.2414086122.sapp.pdf-26-CA2; pnas.2414086122.sapp.pdf-26-CA2_1

Genes (71): F12, ACSL1, SMAD5, CR2, HNRNPK, HRG, AKT3, ITGAL, GAMT, MMP13, C4BPB, C5, SEMA4D, AHCY, IL33, TP53, TSPAN15, ACOT13, PPP1R12B, SCGB2A2, VCAN, IL20, CALY, ROR1, CLEC10A, CEACAM19, ASAH2, VAMP8, OGFR, FBP1, DAPK2, FRZB, ANXA3, CORO1A, FOXO3, ITPRIP, SPESP1, TNNI3, CPTP, HEG1, GH1, CA4, ENO2, NFKBIE, ATP1B2, FOS, GPHA2, FUCA1, TRIM24, MAP1LC3A, CSPG4, ERC2, GSTP1, HDGF, MTIF3, CLC, L3HYPDH, IGFBP2, NRXN3, SAFB2, BDNF, IL17F, LCN15, VTI1A, DPT, AFAP1, LRRFIP1, DNPEP, TSLP, HBEGF, EPPK1
Column: pnas.2414086122.sapp.pdf-27-GOT1; pnas.2414086122.sapp.pdf-27-GOT1_1

Genes (71): NDUFA5, PDCD6, LRRC59, PRND, ECE1, C2CD2L, GAPDH, TCL1A, CDH17, FBN2, HSPA1A, TXN, IL32, BTLA, AMFR, LEFTY2, SERPINH1, DPEP1, FRMD4B, LRPAP1, SEPTIN7, GPI, ACTN2, ILKAP, ATP2B4, INSL3, DNAJA4, NEB, SAT1, PKD1, SUSD2, HAO1, DCTPP1, SUSD4, FAM3B, ELN, HBQ1, JAM2, WASL, CPVL, CD36, TAB2, CD109, TPBGL, TBC1D17, RFC4, HDAC9, THAP12, CKB, AIF1, DGKA, CRISP3, SLIRP, CES3, CGN, DARS1, EPHA4, M6PR, IRAG2, NPR1, SNAPIN, SSH3, XPNPEP2, EIF2AK2, IL22RA1, EPS8L2, SPTLC1, TDRKH, PAPPA, IQGAP2, MUC13
Column: pnas.2414086122.sapp.pdf-28-FAM171B; pnas.2414086122.sapp.pdf-28-FAM171B_1

Genes (70): AXIN1, ATP6V1D, ARHGAP25, ARHGEF12, ATP5PO, BAMBI, ATF2, ATG16L1, ARHGAP45, AP1G2, BANK1, BABAM1, ART5, ANK2, ANKRD54, BCL2L1, ANXA11, APPL2, ASS1, BCAT2, ATG4A, ANXA4, ARG2, ATP5F1D, ATP6V1G2, ARG1, ATP6V1F, ATP1B1, ARNT, ARAF, BCR, ATXN10, ARHGAP30, ARHGEF1, AP3B1, BACH1, ARHGEF10, APOA2, ARHGAP5, ARF6, ARFIP1, APOE, AP3S2, BAG3, ASRGL1, AXL, ASPSCR1, ATXN2, APOH, ATP1B3, APRT, ATP1B4, ATF4, ARID3A, APOB, AZI2, ANKMY2, ATP6V1G1, BAG6, ARL13B, AOC1, BCL7B, ANKRA2, AP2B1, BMAL1, ATXN3, ATXN2L, ARMCX2, BCL7A, ATP5IF1
Column: pnas.2414086122.sapp.pdf-30-ANGPTL3; pnas.2414086122.sapp.pdf-30-ANGPTL3_1

Genes (71): FCER1A, ENPEP, EVPL, FABP2, FGF20, EIF4B, ERBB2, FABP6, FGD3, ESR1, EXOSC10, FCRL1, EPN1, FAM171A2, FGF3, F7, FGF19, EFNB2, F2R, EVI2B, ERBIN, ERI1, FGFBP3, ERCC1, ENSA, EIF1AX, EPHA10, ENO3, FGF16, ENDOU, FCRL3, FCGR2B, DRC8, EPHX2, ESM1, ELOB, EPGN, EIF4E, ESPL1, EIF5A, EHBP1, FCN2, ENTPD5, FGF7, ERVV-1, ELAC1, EGF, EVI5, EHD3, EPB41L5, FGF6, EIF4G3, EIF2S2, ENOX2, FES, EIF2AK3, FARSA, ARB2A, FGF2, ENO1, FGF12, FCRL6, ERP29, FADD, ERP44, EIF5, ENG, ENTPD2, ENOPH1, EP300, FAM13A
Column: pnas.2414086122.sapp.pdf-35-EDNRB; pnas.2414086122.sapp.pdf-35-EDNRB_1

Genes (71): FOSB, GATD3, FKBP7, GNLY, GBP6, FXN, FZD10, GH2, GFAP, GNAS, GLT8D2, GHRHR, GASK1A, GJA8, GID8, FHIP2A, GNE, GOLGA3, GP1BA, FLT3LG, GABRA4, FUT1, GGCT, FOXJ3, FZD8, GIPR, FKBP14, GMPR2, FLI1, FOLH1, FKBPL, FYB1, FIS1, GIP, GAD2, GALNT5, FXYD5, GCLM, GNPDA1, FOXO1, GKN1, GP1BB, GALNT2, GAGE2A, FRMD7, GMFG, GLI2, GET3, GCC1, FNDC1, GABARAPL1, GIT1, GOPC, GLP1R, GLRX5, FMR1, GLOD4, GIPC3, GFOD2, FN1, GBP4, GGA1, GGACT, GHR, FHIT, GNGT1, GADD45B, GART, FUT8, GATA3, GORASP2
Column: pnas.2414086122.sapp.pdf-36-FH; pnas.2414086122.sapp.pdf-36-FH_1

Genes (71): GRSF1, HS1BP3, HSD17B3, HSPB1, IFT20, IGDCC3, HIP1, GZMH, ID4, GUCY2C, H2AP, GPNMB, IGF2BP3, GZMB, IGBP1, GSTT2B, GYS1, HYOU1, HDDC2, HK2, HSP90B1, HRAS, HARS1, HMCN2, IFNL2, HTR1A, HMGCS1, GPR101, HMBS, HADH, HCLS1, GRP, HDAC8, HSD11B1, GRIN2B, IGHMBP2, HBZ, GTPBP2, IFIT3, HGS, HMOX1, HSBP1, GZMA, GUK1, HMGCL, HNF1A, HPCAL1, IGFL4, IGLON5, GSR, HAGH, ICA1, HRC, GRK5, GP6, IGFBP1, GRAP2, HTRA2, GSTM4, IGF1R, HMMR, GTF2IRD1, IDO1, HEXIM1, GUCA2A, GSAP, IFNGR1, HEBP1, GRIK2, HTR1B, IFIT1
Column: pnas.2414086122.sapp.pdf-37-GP5; pnas.2414086122.sapp.pdf-37-GP5_1

Genes (71): ISM2, IL17RA, IL1R2, IL5, KIF22, IPCEF1, KIR3DL2, KDM3A, JPT2, ITGB6, ITGB1BP2, KIR2DS4, IL36A, KHDC3L, KIRREL1, IL4, IL34, KIAA1549L, IRAK4, IRAK1, IL11, IL1A, IL17D, IL25, INPP5J, IL12RB2, INPP1, IL20RA, IST1, ITPA, ITM2A, IMPG1, KIFBP, IMPACT, KCNH2, KIF20B, IVD, ITIH4, KIR3DL1, KAZN, ITIH5, IL21R, IZUMO1, KIRREL2, INPPL1, JMJD1C, KLHL41, KIAA1549, ITGB7, IL2, IL18RAP, ITIH1, KIAA2013, IL13RA2, IL6R, IL13, IL31, IL2RG, KEL, IMPA1, ITGB1BP1, KCNIP4, IL3, IL20RB, KCNC4, KAZALD1, IL9, IL6ST, IL2RB, IKZF2, IL7
Column: pnas.2414086122.sapp.pdf-38-IKBKG; pnas.2414086122.sapp.pdf-38-IKBKG_1

Genes (71): LYZL2, LYVE1, LATS1, MANF, LAMP2, MAVS, LACTB2, LAT2, KRT6C, LSM1, MAP4K5, LPP, LYPD3, LAP3, LYN, KLK15, LAMTOR5, KLRD1, MAPT, MAP3K5, KLRB1, LILRB5, MAPRE3, LDLRAP1, LYPLA2, KYAT1, MARS1, MAP2K1, LHPP, MAG, LTB, LRP2BP, MAP2K6, LRP2, KLK8, LZTFL1, MAMDC4, LTO1, LAMA1, MCEE, MAPKAPK2, MAEA, LARP1, MAX, LAT, LGALS3, KLRC1, LELP1, KRT14, LRFN2, LSM8, KRT17, MANEAL, LAMP1, LGALS8, LY75, MAGED1, LMOD2, MASP1, LYSMD3, LRTM1, LRRC37A2, MAGEA3, LILRA4, MAP1LC3B2, LYPD1, KLRF1, KLK13, LPA, KRT5, MAPK9
Column: pnas.2414086122.sapp.pdf-39-KLK1; pnas.2414086122.sapp.pdf-39-KLK1_1

Genes (70): MYO9B, MRPL52, NARS1, MTR, MICALL2, MORF4L1, MIF, MEGF11, NCK2, MDH1, MINK1, MST1, MORF4L2, NAP1L4, MUC2, MPI, NAAA, MPHOSPH8, MRPL46, MOCS2, MESD, MPIG6B, MORC3, NAA80, MYH7B, MRI1, MFAP3, MRPL28, MFAP3L, MGMT, MTSS2, MYOM2, MINDY1, MSRA, MMP15, MLLT1, MUCL3, MYL6B, MITD1, NAA10, NCLN, MYL1, MRPS16, MYO6, MN1, MNAT1, METAP2, METAP1D, MRPL24, MYOM1, NAPRT, MEPE, MGLL, MTHFD2, NAGK, MTSS1, SAXO6, NDRG1, METAP1, MED21, NCS1, NAGA, MMUT, MYOM3, MORN4, MYH4, MZT1, MPRIP, MED18, MTHFSD
Column: pnas.2414086122.sapp.pdf-40-MCTS1; pnas.2414086122.sapp.pdf-40-MCTS1_1

Genes (71): PALM3, NXPE4, OTOA, NMT1, NFATC1, PARK7, NUMB, NME3, PCBP2, NPHS2, OPLAH, NRCAM, NIT1, NFAT5, PCARE, PAFAH1B3, NMRK2, OGA, OMP, NGFR, NECTIN1, PBXIP1, NT5C, OPTC, NFX1, NEXN, NUBP1, NECAP2, OTUD7B, PAGR1, PAIP2B, NFIC, OPHN1, NLGN1, OGT, NUDC, PAFAH2, PAMR1, NOS2, PAM, NUP50, P4HB, PALLD, NFE2, NME1, NUDT10, NDUFB7, NOP56, PALM, PARD3, PBLD, NGF, NUDT15, PAK4, PACS2, NFKB2, NLGN2, NRN1, NUB1, NEDD4L, OSBPL2, NOTCH3, NSFL1C, NRGN, OTUD6B, OFD1, NFKB1, NEK7, NENF, PBK, OSTN
Column: pnas.2414086122.sapp.pdf-41-NDST1; pnas.2414086122.sapp.pdf-41-NDST1_1

Genes (71): PDE1C, PCYT2, PDIA4, PDZD2, PNMA2, PPIE, PITHD1, PDP1, PMVK, PDGFRB, PMM2, PPM1B, PLCB1, PECR, PDAP1, PLCB2, PPCDC, PGR, PHACTR2, PLPBP, PFDN6, PLA2G4A, PPM1F, PFKFB2, PKLR, PGM2, PLXNB3, PLXNA4, PDE5A, PDE4D, PIKFYVE, PCDH7, PLA2G10, PNLIPRP2, PNPT1, PLXDC2, PGLYRP4, POSTN, PCDH9, PCNA, PIBF1, PNMA1, PKN3, PFDN4, PECAM1, PPIF, PCSK7, POLR2A, PINLYP, PLA2G7, PDCL2, PDXDC1, PLIN1, PLSCR3, PPIB, PPME1, PNLIP, PPM1A, PEBP1, PFDN2, PLG, PDRG1, PLEKHO1, PMCH, PDLIM5, PIK3AP1, PHLDB2, PDIA2, PDLIM7, PM20D1, PDIA5
Column: pnas.2414086122.sapp.pdf-42-PCDH1; pnas.2414086122.sapp.pdf-42-PCDH1_1

Genes (71): PPP1R12A, PTPRM, RAB3GAP1, PTPN6, RAB33A, PSMC3, PRKAG3, PRDX5, PSME1, PYDC1, RAB27B, PRDX2, PTRHD1, PRKG1, PRR5, PPP1R14A, PPP1R9B, RALB, RANBP2, PRKCQ, RAP1A, RAB39B, PRKAR2A, PRG3, PSG1, PVALB, PSCA, PSMG4, PSMD5, PRTFDC1, RAB10, RAC3, PTPRN2, PTH, PRELP, PRKAR1A, PSTPIP2, PTPN9, PSAPL1, RAD23B, PRRT3, PTEN, RAB2B, QDPR, PRKD2, PRKAB1, PTPRH, RAPGEF2, PSMD9, PZP, PRR4, PRC1, PSMA1, PRAME, RANBP1, PSMD1, RAB6B, PPP1R2, RAB37, PPT1, PTTG1, PXDNL, RABGAP1L, RANGAP1, RABEPK, RAB11FIP3, PPP3R1, RABEP1, PPY, PSRC1, PRTG
Column: pnas.2414086122.sapp.pdf-43-PPP1CC; pnas.2414086122.sapp.pdf-43-PPP1CC_1

Genes (71): SCRN1, RYR1, RGS10, RBPMS2, SCARB1, S100A3, SEMA6C, RNF4, SERPINB5, SCP2, S100A4, SATB1, SERPINB1, RBPMS, RRAS, S100A13, SAP18, REST, SCN4B, SERPINB6, SELL, RHOC, RBM17, C1orf116, RRM2B, REPS1, ROBO4, RNF5, SCN3A, RGS8, REG3G, SCGB3A2, SCN3B, SERPINB9, S100A16, SAA4, RICTOR, SCARF2, RWDD1, RASGRF1, RGCC, SEPTIN9, RGL2, RIPK4, RILPL2, SCARA5, SDHB, RRP15, RNF41, RUVBL1, SAG, RNF168, RPA2, RILP, SCN2A, RELB, RPE, RP2, RET, RNASEH2A, RTN4IP1, RBM19, RPGR, SCN2B, SEC31A, RBM25, REEP4, RNF31, SCIN, SDCCAG8, SAMD9L
Column: pnas.2414086122.sapp.pdf-44-RASA1; pnas.2414086122.sapp.pdf-44-RASA1_1

Genes (71): TDO2, TANK, SYNGAP1, TET2, TBL1X, TGM2, TF, STOML2, TBCB, STX7, TIA1, STX1B, STAU1, STK11, THRAP3, TBCA, SULT1A1, STXBP3, TIMM10, SUGP1, STX5, TBC1D5, TMED1, TAP1, TFAP2A, TBR1, TACC3, ST8SIA1, STX16, STAM, TMCO5A, TG, TBC1D23, TCL1B, SYTL4, TEF, TCP11, TARS1, TAGLN3, TBCC, THTPA, STK24, TJAP1, STAT5B, THSD1, STX3, TGFBR3, CRIPTO, SUSD1, TADA3, TLR4, SV2A, SUMF1, TIMM8A, STAMBP, STXBP1, TGFB2, TEK, THBD, THPO, STK4, TLR3, STIP1, SUGT1, TJP3, TERF1, TARBP2, STEAP4, TARM1, CIMIP4, SYAP1
Column: pnas.2414086122.sapp.pdf-46-ST13; pnas.2414086122.sapp.pdf-46-ST13_1

Genes (71): TXLNA, TMPRSS11B, TNFAIP8, TST, TRAF3IP2, TRAF2, TPSD1, TPD52L2, TSHB, TSNAX, UHRF2, TRIM26, UNC79, TRDMT1, TSC1, TNPO1, UBXN1, UFD1, TMPRSS15, TMED4, TXK, TRIM40, TRIM21, USO1, TREML1, UPK3BL1, UBE2Z, TMOD4, TPMT, TOP1MT, TRIM25, UBE2B, TMED8, TSPAN7, TPPP3, TRAF3, UNG, UROD, USP25, TTF2, TXNDC9, TP53INP1, TNIP1, UROS, TWF2, TUBB3, TRIM58, TNFRSF13C, TPSAB1, TXNL1, TNN, TPT1, TOP1, UBQLN3, TRIM5, TRPV3, TPRKB, TP73, TPPP2, TMEM106A, UPK3A, UBAC1, TPM3, TP53BP1, TTN, TPSG1, TXNRD1, TSPYL1, TIPE2, UGDH, TSC22D1
Column: pnas.2414086122.sapp.pdf-47-TMED10; pnas.2414086122.sapp.pdf-47-TMED10_1

Genes (41): YWHAQ, VPS37A, VASP, VPS28, ZNF174, WIF1, VASH1, VSIG10L, VCPKMT, YY1, WWP2, VIM, ZFYVE19, ZBTB16, ZNF75D, WASHC3, YARS1, VIPR1, VPS4B, YTHDF3, VSIG10, VWA5A, ZP4, VEGFD, ZNRF4, WASF3, WAS, WASF1, VSTM2B, USP8, XG, YES1, WNT9A, VTA1, ZP3, VPS53, YJU2, XIAP, YOD1, ZPR1, VAV3
Column: pnas.2414086122.sapp.pdf-48-USP47; pnas.2414086122.sapp.pdf-48-USP47_1

Paper: PMC12168021
